Paper: PMC12602328
Source: Rummagene, which extracts columns of genes from supplementary tables. Genes are given as human symbols even where the study used another organism, and not in the table's order.

Column: 41388_2025_3597_MOESM1_ESM.pdf-12-CD8a
Genes (8): FCGR1A, CD163, PTPRC, CD86, FOXP3, HLA-C, MRC1, CD24
